Paper: PMC7099066
Source: Rummagene, which extracts columns of genes from supplementary tables. Genes are given as human symbols even where the study used another organism, and not in the table's order.

Column: 41467_2020_15357_MOESM2_ESM.xlsx-ADAMTS18_interactors-Unnamed_1
Caption: To address the mechanisms by which Adamts**1**  Supplementary Data 1
Genes (186): TSPO, RPL13, SFRP1, CASK, RPS18, TNPO3, NDUFA9, ANGPTL4, RPL34, RETSAT, AHSA1, SPTLC1, RPTOR, NOP56, RRS1, HTRA1, SCYL1, CDH1, DSC2, RPL17, PI4KA, SPATS2L, CTPS1, CAMSAP3, NUP205, EIF2B4, GBF1, PDIA4, ARL6IP5, FASTKD5, GAR1, FLNC, NGLY1, ARGLU1, VTN, CCN1, UQCRQ, XPOT, RAB5C, SLC25A22, ANXA11, PIP, RPS27, PTPN14, TUT7, RPS24, SEC61A1, SRP68, RPS15, ENAH, MYBBP1A, CYB5R3, SLC25A5, PPP2R1A, RBM34, DNAJB11, RPS14, LAMB3, NUP188, COPS4, TSR1, LAMA3, ARHGEF2, SLK, MLEC, ARPC1B, FABP5, ACAD9, RBM15, AP3M1, RPS4X, DDX24, SLC25A6, KRT4, TRIP12, DDX27, AP3D1, NCLN, MDN1, SRPK2, DSC3, ADAMTS18, FXR1, EIF3M, RPL31, SULF2, POGZ, BAG2, PFKL, RPS6, S100A7, NOL6, AP2M1, PRPF4, NUFIP2, PABPN1, UGGT1, CANX, MRPS18B, WDR82, SNRNP40, BCL2L13, SPRR2E, RPF2, SRRT, NDUFA7, CRIM1, RPL15, ELOA, TEX10, S100A11, ABCF2, MEX3A, MARK2, NSUN2, PLD2, PSMD12, NUP88, FTSJ3, MFGE8, UBR4, SEL1L, TNS4, RPL29, INF2, RPL36, RIN1, EMD, DHX30, MIB1, ECPAS, A2M, MGST3, RPS28, GLG1, RAB3GAP2, LAMB1, CCAR2, ERLIN1, DNAJA2, MRPS10, DLG5, KRT80, PRPS1, APOOL, LAMC2, TIMP3, SPRR1A, MFN2, DNAJA1, TRRAP, U2SURP, ABCF3, OPA1, ASPH, MYH3, DHCR7, VWA8, AKAP1, FAF2, KIAA1217, MTPAP, GALNT2, SLC27A3, HP1BP3, RAB11B, ARF4, DDX18, IPO7, PHKA1, DNAJA3, MAP7D1, RRP12, TGFBI, RPL36AL, ACADM, SERPINC1, S100A6, CD55, RPS7, FLG, ESYT2, ACSL3, MRPS24, RBM17, ZNF512
